Paper: PMC9395581
Source: Rummagene, which extracts columns of genes from supplementary tables. Genes are given as human symbols even where the study used another organism, and not in the table's order.

Column: DataSheet1.xlsx-Table_S2-Table_S2_25_prognosis-related_consensus_genes_in_all_cohorts; DataSheet1.xlsx-Table_S2-Unnamed_1
Caption: Click here for additional data file
Genes (25): ALAS1, ASPN, BGN, COL10A1, COL8A1, CST2, CYTH3, DACT1, EFEMP2, ELN, FBLN5, HEYL, HOPX, ISLR, LAMP5, LRRC32, MGP, MOXD1, NOX4, NUAK1, PRKD1, RTL8C, SLIT2, SUGCT, SYDE1
